Paper: PMC11493925
Gene lists read by software from the paper's tables and supplementary files (Rummagene). Names were converted to human gene symbols, whatever the organism studied; row order is not kept.

Column: 13613_2024_1392_MOESM5_ESM.docx-0-Biomarkers
Genes (13): CCL2 CCL3 CCL4 CRP CXCL10 CXCL8 ICAM1 IL10 IL13 IL17A IL4 IL6 SELE
